Paper: PMC11145399 (part 1 of 2)
Source: Rummagene, which extracts columns of genes from supplementary tables. Genes are given as human symbols even where the study used another organism, and not in the table's order.

Column: Table1.XLSX-Table_S1-Unnamed_2
Genes (76): A3GALT2, AASS, ACAA2, ACACA, ACAT2, ACSS1, AGPS, ALAS1, ASPDH, B3GNT5, B4GALNT1, BCAT2, BCO1, CAD, CDO1, CHIA, CS, CTH, CYP11A1, CYP1A1, CYP1A2, CYP2D6, CYP46A1, DAO, DGLUCY, DHFR, DOLK, ELOVL6, FDFT1, FUT8, GADL1, GALM, GALNTL6, GATM, GCH1, GGT7, GLUD2, GLYCTK, GOT1, GPD1L, GPI, GUSB, HAL, HK3, HMGCS1, HPRT1, HYAL2, LIAS, MDH1, MGAM, MPI, MT-ND1, MTR, NEU1, NFS1, NUDT9, OGT, OTC, OXSM, PAH, PANK1, PAPSS2, PCYT2, PIGA, PIK3C3, PLA2G10, PNPO, POMT1, RFK, SDS, SHMT2, SPTLC1, TAT, TDO2, UGDH, XYLT1

Column: Table1.XLSX-Table_S1-Unnamed_3
Genes (73): ACACB, ACAT1, ACLY, ACP5, ACSS2, ADH1A, ADPRM, ALAS2, ALDH2, ALDH7A1, ALPL, ASS1, B3GALNT1, B3GALT1, B3GALT4, B4GALT1, BCAT1, CBS, CHIT1, COQ2, CTH, CYP17A1, CYP2C9, CYP39A1, DDC, DHFR2, DHODH, DPAGT1, EOGT, G6PD, GAD1, GALK1, GALNT5, GAMT, GGT6, GLS2, GLUD1, GOT2, GPD1, HADHB, HK1, HLCS, HMGCS2, HSD17B12, HYAL1, IDO1, IMPDH1, KL, LIPT2, MDH2, MGAM2, MT-ND2, MTM1, NAT2, NEU3, NTPCR, PANK4, PAPSS1, PDXK, PIGH, PLA2G2D, PLPP1, PMM2, POMT2, QPRT, SDSL, SELENOI, SHMT1, SPTLC2, SQLE, UGT2A1, UROC1, XYLT2

Column: Table1.XLSX-Table_S1-Unnamed_4
Genes (75): AADAT, ACAA1, ACO2, ACP1, ACSS3, ADH1B, AGXT, ALDH3A2, ALG5, ALPI, ALPL, AMDHD1, AOC3, ASL, B3GALT2, B4GALT2, B4GALT7, BCAT2, BPNT1, BTD, CEPT1, CKM, COQ3, CS, CYP2D7, CYP3A4, EARS2, GAA, GAD2, GALNT17, GALT, GBGT1, GGT1, GLS, GLUL, GPD2, HACD2, HADH, HEXA, HK2, HMGCL, HMGCS1, HSD3B7, IDO2, IL4I1, IMPDH2, LIPT1, LSS, MCAT, MT-ND3, MTHFD1L, MTMR1, NAPRT, NAT1, NEU4, NUDT5, PANK3, PDHA2, PDXP, PGLS, PIGC, PLA2G2E, PLPP3, PMM1, POFUT1, POMGNT1, SCLY, SPAM1, SPTLC3, ST3GAL2, STS, TAT, UGT2A1, UGT2A3, UMPS

Column: Table1.XLSX-Table_S1-Unnamed_5
Genes (75): A4GALT, ACAA2, ACO1, ACO2, ACP2, ADH1C, AFMID, ALDH1B1, ALG13, ALPI, ALPP, AOC2, ARG2, B3GALT5, B3GALT6, B4GALT1, B4GALT3, BCAT1, BCKDHA, BHMT, BPNT2, CH25H, CKMT1A, CMPK1, CNDP1, COQ6, CPS1, CSAD, CYP1B1, CYP2A6, CYP2C9, CYP51A1, DDO, EPRS1, FASN, FTCD, GALE, GALNT11, GANC, GGT5, GLUD2, GMPPB, GMPS, GPAM, GRHPR, H6PD, HACD1, HADHA, HEXB, HKDC1, HMGCLL1, HMGCS2, HYAL4, IL4I1, KDSR, KYAT3, MT-ND4, MTHFD1, MTMR2, NEU2, OGDHL, PANK2, PCYT1B, PDHA1, PGM1, PHOSPHO2, PIGQ, PLA2G3, PLPP2, PNP, POFUT2, ST3GAL1, SULT2B1, UGT2A3, UGT2B17

Column: Table1.XLSX-Table_S1-Unnamed_6
Genes (76): ACO1, ADH7, ALAD, ALDH7A1, ALG14, ALPG, ALPP, AOX1, ARG1, ASNS, B3GAT3, B3GNT2, B4GALT2, BCKDHB, BHMT2, CA13, CARNS1, CERS2, CKMT2, CMPK2, COQ5, CYP21A2, CYP3A4, CYP7B1, ECHS1, EHHADH, FLAD1, FUT1, GADL1, GALNT12, GCK, GGCT, GLA, GLB1, GLUD1, GLYCTK, GMPPA, GPAT2, GSTA5, HACD4, HADHB, HDC, HMGCR, HPD, HYAL3, IDH1, KMO, KYAT1, MAOB, MFNG, MT-ND4L, MTHFD2, MTMR3, NAGK, NMRK1, OGDH, OXCT1, OXSM, PAH, PCYT1A, PDHB, PGD, PGM2, PIGP, PLA2G2F, PPCS, SELENOI, SI, ST8SIA5, SUOX, TM7SF2, TPMT, UGP2, UGT2B11, UGT2B17, XDH

Column: Table1.XLSX-Table_S1-Unnamed_7
Genes (73): ACAT2, ADH4, ADO, ALDH9A1, ALPG, AOC1, B3GALT5, B4GALT3, CA1, CERS3, CHAC1, CHPT1, CHST6, CKB, CNDP2, COQ7, CSGALNACT1, CYP7A1, DBT, DHFR, DLAT, DLST, DPM1, ECHS1, ENPP1, EXTL2, FMO1, FUT2, GALNT13, GMDS, GPAT4, GPI, GSTA2, GUSB, HACD3, HADH, HEXA, HGD, HMBS, HSD3B1, IDH2, KYNU, LFNG, MAOA, MECR, MSMO1, MT-ND5, MTHFD2L, MTMR4, MTR, MVK, NIT2, NME6, NMRK2, NOS1, OLAH, OXCT2, PGAM1, PGM1, PGM3, PIGY, PLA2G12A, PPCDC, PRPS1L1, PSAT1, RPE, SQOR, ST3GAL5, TXNRD1, UGP2, UGT2B11, UGT2B28, XDH

Column: Table1.XLSX-Table_S1-Unnamed_8
Genes (69): ABAT, ACADS, ACAT1, ACAT2, ACP1, ACSL6, ADH5, AKR1B1, ALDH2, ALDH3B1, B4GALT4, CA6, CEPT1, CERS6, CHAC2, CKMT1B, CSGALNACT2, CYP27A1, DHFR2, DLD, DPM2, ENPP1, ENPP3, ETHE1, EXTL3, FMO2, FUT3, GALNT14, GCDH, GFUS, GGT7, GPAT3, GPT2, GSTA4, GSTZ1, HAAO, HADHA, HEXA, HEXB, HSD3B2, IDH3B, IDS, ITPA, MAT2B, MT-ND6, MTMR8, NME7, NOS2, NQO1, NSDHL, NT5C2, PFKM, PGAM2, PGM2, PLA2G12B, PMVK, PPT1, PRPS2, RFNG, RPEL1, SHMT2, ST3GAL3, ST8SIA1, TECR, TXNRD3, UAP1, UGT1A6, UGT2B28, UROS

Column: Table1.XLSX-Table_S1-Unnamed_9
Genes (72): ACADM, ACADS, ACAT1, ACMSD, ACSL4, ACSM1, ADH6, AGPAT1, AKR1B10, ALDH3A2, ALDH3B2, AZIN2, B3GAT1, B3GNT7, B4GALT1, BLVRB, CA7, CERS1, CES1, CHSY3, CYP8B1, DPM3, EHHADH, ENPP3, EXTL1, FAH, FMO5, FPGS, FPGT, GALNT16, GGCX, GGT6, GPT, GSTO2, HADHA, HEXB, HEXD, HK3, HSD17B7, IDH3G, IDUA, MAT1A, MCEE, MPST, MTMR6, MVD, NDUFS1, NME2, NOS3, NT5C1A, OPLAH, PECR, PFKP, PGAM4, PIGL, PKM, PLA2G10, PLA2G1B, PPT2, PRPS1, SHMT1, SLC33A1, SRD5A1, SRM, ST3GAL3, TKT, TPK1, TXNRD2, UAP1L1, UGT1A4, UGT1A6, UROD

Column: Table1.XLSX-Table_S1-Unnamed_10
Genes (72): ABHD17A, ACADM, ACSL1, ACSM2A, AGMAT, AGPAT2, AGXT, AK7, AKR1A1, AKR1D1, ALDH1A3, ALDH1B1, ALG1, ARSB, B3GAT2, B4GALT2, BDH1, BPGM, CA12, CERS4, CES2, CHST1, CHSY1, COASY, CPOX, DHRS3, EBP, ECHS1, EHHADH, EXT1, FCSK, FMO3, GALNT15, GART, GBA3, GCLC, GGH, GGT1, GLS2, GNE, GSTM4, HADHA, HK1, IDH3A, IDI1, INMT, MAN2C1, MAT2A, MTMR7, NAGA, NDUFS2, NME4, NT5C1B, OGDHL, PCCA, PFKL, PIGW, PKLR, PLA2G2D, PLA2G5, PPAT, SCD, SMS, SRD5A2, ST3GAL4, ST6GALNAC3, TKTL2, TST, TYR, UGT1A1, UGT1A4, VKORC1

Column: Table1.XLSX-Table_S1-Unnamed_11
Genes (71): AASDHPPT, ABHD17B, ABO, ACACA, ACOX3, ACSL5, ACSM4, AGPAT5, AGXT2, AK4, AKR1C4, ALDH3A1, ALDH7A1, ALG2, AMD1, ATIC, B4GALT3, BDH2, CA5B, CERS5, CHPF, CHST10, DHCR24, DHRS4, ECHS1, EHHADH, ENOSF1, EXT2, FBP1, FMO4, FUT1, GALNT18, GART, GCLM, GGT5, GLS, GPLD1, GSTT2, GYS2, HK2, HPSE, IDI2, IVD, MAN2B1, MTMR14, NDUFS3, NME1, NT5C, ODC1, OGDH, OGDHL, PAPSS2, PCCB, PHGDH, PLA2G2A, PLA2G2E, PPOX, PTS, RENBP, SCD5, SMOX, SRD5A3, ST3GAL3, ST6GALNAC4, TH, TKFC, TKTL1, UGT1A1, UGT1A3, UGT2A1, VKORC1L1

Column: Table1.XLSX-Table_S1-Unnamed_12
Genes (68): ABHD17C, ACACB, ACADSB, ACOX1, ACSL3, ACSM5, AK5, AKR1C2, ALDH9A1, ALG11, AOC3, ASAH1, ASS1, B4GALT1, BAAT, CA14, CHPF2, CHST2, CYP2C19, DCT, ECHS1, FADS2, FBP2, FDPS, FECH, FTCD, FUT2, FUT9, GALNTL5, GCDH, GK2, GLUL, GOT1, GSS, GSTT1, GYS1, HADH, HK3, HKDC1, HPD, HPSE2, LCLAT1, MAN2B2, MMUT, NANS, NDST1, NDUFS4, NME3, NT5M, OGDH, PAPSS1, PFAS, PI4KA, PIGM, PLA2G2C, PLA2G3, PSAT1, SC5D, SLC27A5, SPR, SRM, ST6GAL1, ST6GALNAC5, TALDO1, UGT1A3, UGT2A3, UGT2B10, VNN1

Column: Table1.XLSX-Table_S1-Unnamed_13
Genes (67): ACAD8, ACADS, ACAT2, ACSBG1, ACSM3, ACYP2, AK2, AKR1B1, AKR1C3, ALDOC, ALG3, AMACR, AOC2, ASAH2, ASL, ASPA, B4GALT2, CA9, CHST4, COX10, CYP2B6, DHCR7, DHRS4L2, DLST, DSE, ELOVL1, ELOVL5, FUT4, GALNT10, GCK, GGPS1, GK, GLUD2, GOT2, GSTM3, GYG1, HADHA, HAO2, HIBCH, HK1, LAP3, MANBA, MBOAT1, MTFMT, NANP, NDST2, NDUFS5, NME1-NME2, NT5C3A, PAICS, PI4KB, PIGX, PLA2G2F, PLA2G4E, PSPH, RPIA, SEPHS2, SGSH, SMS, ST3GAL1, ST6GAL2, ST6GALNAC6, TYRP1, UGT1A9, UGT2B10, UGT2B17, VNN2

Column: Table1.XLSX-Table_S1-Unnamed_14
Genes (67): ACACA, ACADM, ACAT1, ACER2, ACOX2, ACSBG2, ACSM2B, ACYP1, ADSL, ADSS1, AK1, AK9, AKR1B10, ALDH2, ALDOA, ALG9, AMD1, AMT, ANPEP, B4GALT3, CA3, CHST11, COX15, CYP11B1, CYP3A5, DDC, DERA, DHRS9, DLD, EHHADH, ELOVL2, ENGASE, FADS1, G6PC1, GALNT2, GCAT, GLB1, GLUD1, GPAM, GYG2, HADHA, HAO1, HGSNAT, HK2, HNMT, LIPA, MBOAT2, MGAT5B, MGST1, MTAP, NDST3, NDUFS6, NPL, NT5C3B, PDSS1, PI4K2A, PIGV, PLA2G12A, PLA2G4A, SEPHS1, ST3GAL1, ST3GAL2, ST3GAL3, TAT, UGT1A9, UGT2B11, UGT2B7

Column: Table1.XLSX-Table_S1-Unnamed_15
Genes (65): ACACB, ACADL, ACER1, ACSM6, ADSS2, AGPAT3, ALAS1, ALDH2, ALDH3A2, ALDOB, ALG12, AOC1, ATIC, B3GLCT, B4GALT4, BCAT2, CA5A, CAT, CBR1, CEL, CHST12, CMAS, CPS1, CYP11B2, DBH, ECHS1, EHHADH, ELOVL2, ELOVL3, FUCA1, G6PC2, GALNT3, GBE1, GPAT2, GSTA5, HEXA, HKDC1, HSD17B4, HYKK, IL4I1, JMJD7-PLA2G4B, MAOB, MGST3, MMAB, MRI1, MTR, NAGLU, NDST4, NDUFS7, NT5C1B-RDH14, PDSS2, PI4K2B, PIGN, PLA2G12B, PNPT1, POMGNT2, PSTK, RBKS, RDH8, ST3GAL2, ST8SIA1, SUCLG1, UGT1A10, UGT2B28, UGT2B7

Column: Table1.XLSX-Table_S1-Unnamed_16
Genes (64): ACADSB, ACER3, ACOX3, ADSL, AGPAT4, AK8, AKR1C3, AKR1D1, ALAS2, ALDH1B1, ALDH3A2, ALG6, APIP, APRT, B3GALNT2, BCAT1, CA8, CHST13, CYB5R1, DHDDS, ECHS1, ELOVL4, ENTPD3, FUCA2, FUT9, G6PC3, GALNS, GALNT1, GLCE, GOT1, GPAT4, GRHPR, GSTA2, GSTP1, HADH, HEXB, HMOX1, HPD, L2HGDH, MAOA, MLYCD, NDUFS8, NT5E, PFKM, PGM1, PHYKPL, PIGB, PLA2G1B, PLA2G4B, PNMT, POGLUT1, PYGL, RDH10, SACM1L, SCP2, SEPSECS, SMOX, SOAT2, SUCLG2, TPI1, TYMS, UGT1A10, UGT1A6, UGT1A8

Column: Table1.XLSX-Table_S1-Unnamed_17
Genes (61): ABAT, ACADVL, ACAT2, ACOT8, ACOX1, AGA, AKR1C4, ALDH1B1, ALDH1L1, ALDH2, ALDH3B1, ALDH7A1, ALG8, ASPNAT, CA2, CHST3, COMT, CYB5R3, DEGS1, DPYD, ELOVL5, ENOPH1, ENTPD8, FUT4, GAD1, GALNT6, GAPDH, GLB1, GNPAT, GOT2, GPAT3, GSTA4, GSTM1, GXYLT1, HADH, HMOX2, HS2ST1, INPP5F, MAOB, MIF, NDUFV1, NMNAT3, NT5C2, NUS1, PFKP, PGM2, PGP, PIGF, PIPOX, PLA2G4C, PLA2G5, POMK, PYGM, QDPR, RDH11, SOAT1, SUCLA2, THTPA, UGT1A4, UGT1A5, UGT1A8

Column: Table1.XLSX-Table_S1-Unnamed_18
Genes (62): ACAT1, ADI1, ADPRM, AGPAT1, AGXT, ALDH1L2, ALDH3A2, ALDH3B2, ALDH7A1, ALDH9A1, ALG10, ASH1L, BAAT, BLVRA, CA4, CHST7, CRPPA, CYB5R2, CYP2R1, DEGS2, DPYS, ELOVL6, ENTPD1, FNTA, FUT5, GAD2, GALNT4, GAPDHS, GBA1, GCDH, GLYAT, GNS, GPT2, GSTM5, GSTO2, GXYLT2, HADHA, HS6ST1, HSD11B1, HSD17B10, LCT, LRTOMT, MAOA, MARS2, NDUFV2, NMNAT1, NT5C1A, PCBD2, PCCA, PFKL, PIGO, PIP5K1C, PLA2G2A, PLA2G4D, PRPS1L1, PYGB, RDH12, RIMKLB, SDHA, UGT1A1, UGT1A5, UGT2B15

Column: Table1.XLSX-Table_S1-Unnamed_19
Genes (57): ABAT, ACAA1, ACSL6, AGL, AGPAT2, ALDH1A3, ALDH1B1, ALDH3B1, ALDH9A1, ALG10B, AOC3, BLVRB, CANT1, CHST15, COLGALT1, CYB5R5, CYP27B1, DOT1L, ELOVL7, FBP1, FKTN, FNTB, FUT6, GALNT9, GBA2, GLUL, GPAA1, GPT, GSTM4, HEXA, HS6ST2, HSD11B2, KYAT3, LALBA, MAOB, MGST2, MTHFR, NDUFV3, NMNAT2, NT5C1B, PCBD1, PCCB, PGK2, PIP5K1A, PLA2G2C, PLA2G4F, PLPP1, PRPS2, RDH16, RIMKLA, SDHB, SGMS1, TAT, UGT1A3, UGT1A7, UGT2B15, UPB1

Column: Table1.XLSX-Table_S1-Unnamed_20
Genes (57): ACAA2, ACOT12, ACOT4, ACSL4, AGPAT5, AKR1C1, ALDH3A1, ALDH3B2, ALDH5A1, ALDH7A1, AMY1C, AOC2, B4GALT1, COLGALT2, CYB5R4, CYP24A1, ECHDC1, EHMT2, ENPP1, ENTPD4, FBP2, FKRP, FOLH1, FUT7, GADL1, GALNT7, GSTA1, GSTT2, HEXB, HS6ST3, HSD17B12, IL4I1, KYAT1, MAOA, MTHFS, NAGS, NDUFA1, NT5C, PAH, PGK1, PIGK, PIP5K1B, PLA2G4E, PLA2G6, PLPP3, PRPS1, RCE1, SDHC, SDR16C5, SGMS2, SHMT2, STT3A, UGT1A7, UGT2A1, UGT2B10, UGT2B4, UST

Column: Table1.XLSX-Table_S1-Unnamed_21
Genes (54): AADAT, ACOT2, ACSL1, ACY1, ALDH1A3, ALDH9A1, AMY2A, AOC3, ASPA, B4GALT2, CARNS1, CHST14, CYP7B1, DNMT1, EHMT1, ENPP3, ENTPD5, GALNT8, GLDC, GSTM2, GSTT1, HACD2, HADHB, HK3, HMGCS1, HS3ST1, HSD17B6, LCLAT1, LDHAL6A, MCEE, NDUFA2, NT5M, PFKFB1, PGAM1, PIGS, PIP5KL1, PLA2G4A, PLB1, PLOD3, PLPP2, RGN, RXYLT1, SDHD, SHMT1, SMPD1, ST20-MTHFS, ST3GAL6, STT3B, TH, UGT1A9, UGT2A2, UGT2A3, UGT2B4, ZMPSTE24

Column: Table1.XLSX-Table_S1-Unnamed_22
Genes (51): ABHD14A-ACY1, ACOT1, ACSL5, ALDH3A1, AMT, AMY1A, AOC2, B4GAT1, CARNMT1, CNDP1, DNMT3A, ENTPD6, FH, GAD1, GLA, GLDC, GSTA3, GSTM3, HACD1, HK1, HMGCS2, HS3ST2, ICMT, IDNK, JMJD7-PLA2G4B, KMT2A, LDHAL6B, LPIN1, LRAT, MBOAT1, MIOX, MMUT, NDUFA3, NT5C3A, NUDT12, OCRL, PCCA, PFKFB2, PGAM2, PIGT, PLAAT3, POC1B-GALNT4, POMT1, RPN1, SMPD2, ST8SIA1, SULT1E1, TPH2, UGT2A2, UGT2B17, UGT2B7

Column: Table1.XLSX-Table_S1-Unnamed_23
Genes (51): A4GALT, ACOT7, ACSL3, AKR1B1, ALDH3B1, ALOX15, AMT, AMY2B, C1GALT1, CNDP2, COXFA4, CTPS1, DGAT1, DLD, DNMT3B, DPYD, FADS2, GAD2, GLYCTK, GSTO1, HACD4, HK2, HMGCL, HS3ST3B1, HSD17B1, INPP5B, KMT2D, LARGE1, LDHA, LPIN3, MBOAT2, MDH1, MGST1, NADSYN1, NT5C3B, PCCB, PCYOX1, PFKFB3, PGAM4, PIGU, PLA2G4B, POMT2, PTGS1, RGN, RPN2, SMPD3, SUCLG1, TPH1, UGDH, UGT1A10, UGT2B11

Column: Table1.XLSX-Table_S1-Unnamed_24
Genes (51): ABAT, ACOX3, ACSBG1, AGPAT3, AHCYL2, AKR1B10, ALDH2, ALDH3B2, ALDOC, AMY1B, AWAT2, B3GALNT1, BAAT, C1GALT1C1, CARNS1, CNDP1, COXFA4L2, CTPS2, CYP1A2, DAD1, DDC, DLD, DPYS, ENO3, GCSH, GSTT2B, HACD3, HKDC1, HMGCLL1, HS3ST3A1, HSD17B2, INPP5E, KMT2C, LARGE2, LDHB, LPIN2, MCEE, MDH2, MGST3, MOCS1, NAMPT, NT5C1B-RDH14, PFKFB4, PGAP1, PLA2G4C, PTGS2, SMPD4, SUCLG2, UGP2, UGT1A8, UGT2B28

Column: Table1.XLSX-Table_S1-Unnamed_25
Genes (48): ACOX1, ACSBG2, AGPAT4, AHCYL1, AKR1A1, ALDH1A3, ALDH3A2, ALDH5A1, ALDOA, AMDHD2, B3GNT2, CD38, CYP2C8, DAO, ENO2, ENPP7, GCNT1, GCSH, GSTK1, GSTP1, HS3ST5, HSD17B6, KMT2B, LDHC, MAOB, MMUT, MOCS2, NDUFA5, NT5E, OXCT1, PC, PFKM, PIGZ, PLA2G4D, PLPP5, PNPLA4, POLR1A, PTGES, SAT2, SUCLA2, SYNJ1, TECR, TIGAR, TREH, TUSC3, UGT1A5, UGT1A6, UPB1

Column: Table1.XLSX-Table_S1-Unnamed_26
Genes (46): ACAA1, ACOT4, AGXT2, AHCY, ALDH1B1, ALDH3A1, ALDH6A1, ALDOB, B3GNT3, BST1, CERK, CPT1A, CRYL1, CYP2C9, DDOST, ENO1, GCNT3, GLUD2, GNPNAT1, GPHN, GSTM1, HIBCH, HPGDS, HSD17B7, HYI, KHK, KMT2E, LDHD, MAOA, NDUFA6, OXCT2, PCK1, PFKP, PGM1, PIGG, PLA2G4F, PLPP1, PLPP4, PNP, POLR1B, PTGES2, RPE65, SAT1, SYNJ2, UGT1A4, UGT2B15

Column: Table1.XLSX-Table_S1-Unnamed_27
Genes (45): AACS, ACOT2, ADH1A, ALDH2, ALDH7A1, B3GNT4, BCAT2, CPT1B, CYP2C19, DGKZ, DOLPP1, ENO4, EPHX1, FBP1, GATM, GCNT4, GLO1, GLUD1, GLYCTK, GNPDA1, GSTM5, HADHA, HIBADH, HPRT1, HSD17B8, LDHAL6A, MAOB, MOCOS, NADK, NDUFA7, NSD1, PCK2, PFKL, PGM2, PIK3CA, PLA2G6, PLPP1, PLPP3, POLR1H, PTGES3, RDH5, RPE, SORD, UGT1A1, UGT1A7

Column: Table1.XLSX-Table_S1-Unnamed_28
Genes (44): ACOT1, ADH1B, AKR1B1, ALDH3A2, ALDH4A1, ALDH6A1, ALDH9A1, AOX1, BCAT1, BDH1, CBR1, CPT1C, CYP2B6, CYP2J2, DGKD, EHHADH, FBP2, GAMT, GCNT2, GNPDA2, HAGH, HK3, HOGA1, HSD17B12, IMPDH1, LDHAL6B, MAOA, MGAM, MGST2, MOGS, NADK2, NDUFA8, NSD2, PDHA2, PIK3CD, PKM, PLB1, PLPP2, PLPP3, POLR1F, RPEL1, ST3GAL1, UGT1A3, UGT2B4

Column: Table1.XLSX-Table_S1-Unnamed_29
Genes (42): ACOT7, ADH1C, AFMID, AGXT2, AKR1B10, ALDH1A2, ALDH1B1, ALDH2, BDH2, CBR3, CHDH, CPT2, CYP1A1, CYP2E1, DGKI, ECHS1, GANAB, GFPT2, GLUL, GRHPR, GSTA1, HK1, IMPDH2, LDHA, LPIN1, MGAM2, NDUFA9, NNT, NOS1, NSD3, PDHA1, PFKM, PIK3CB, PKLR, PLAAT3, PLPP2, POLR1E, ST3GAL2, SULT2A1, UGT2A2, UGT2B10, XYLB

Column: Table1.XLSX-Table_S1-Unnamed_30
Genes (38): ACADM, ADH7, AKR1B1, ALDH1A1, ALDH3A2, ALDH7A1, ALDOC, CAD, CYP1A2, CYP3A4, DGKA, ECI1, GAA, GCLC, GFPT1, GSTM2, GUSB, HK2, LDHB, LPCAT4, LPIN3, MAN1B1, ME2, NDUFA10, NME6, NNMT, NOS2, PDHA2, PDHB, PFKP, PIK3CG, POLR2A, PRXL2B, SETD1B, SGPP1, ST6GALNAC1, THEM4, UGT1A9

Column: Table1.XLSX-Table_S1-Unnamed_31
Genes (39): ADH4, AKR1B10, ALDH1B1, ALDH9A1, ALDOA, AOX1, B3GNT6, BHMT, CYP26A1, CYP2A6, CYP3A4, CYP3A5, DGKE, DLAT, ECI2, ENPP6, GANC, GCLM, GLS2, GSTA3, HKDC1, LDHC, LPIN2, MAN1A2, ME3, MLYCD, NDUFAB1, NME7, NOS3, PDHA1, PFKL, POLR2B, PTEN, SETD1A, SGPP2, TBXAS1, THEM5, UGT2B7, UXS1

Column: Table1.XLSX-Table_S1-Unnamed_32
Genes (34): ACAT2, ADH5, ALDH6A1, ALDH7A1, ALDOB, AOX1, ARG2, B4GALT5, CDA, CYP26B1, CYP2E1, CYP3A7, CYP4A11, DCXR, DGKB, DMGDH, ENPP2, GCK, GLS, GSS, GSTO1, INPP5D, MAN1C1, ME1, NDUFA11, NME2, PDHB, PLPP5, POLR2C, PTGDS, SETD2, SI, SPHK1, UGT1A10

Column: Table1.XLSX-Table_S1-Unnamed_33
Genes (32): ACAT1, ADH6, ALDH9A1, ARG1, ASMT, CDO1, CPS1, CYP26C1, CYP2F1, CYP3A7-CYP3A51P, CYP4A22, DGKH, DLAT, G6PC1, GDPD3, GPI, GSTT2B, HPGDS, INPPL1, MAN1A1, NDUFA12, NME4, PC, PIPOX, PLPP4, POLR2D, SETD3, SORD, SPHK2, TPI1, TYMP, UGT1A8

Column: Table1.XLSX-Table_S1-Unnamed_34
Genes (31): AANAT, ADH1A, AKR1C3, AOX1, CYP1A1, CYP2E1, CYP2S1, DGKG, DGKZ, DHDH, DLD, DPYD, G6PC2, GDPD1, GFPT2, GOT1, GSTK1, MDH1, MGAT1, NDUFA13, NME1, OAT, PGM1, PIK3C2G, POLR2E, SARDH, SETD7, SGPL1, TKFC, TPO, UGT1A5

Column: Table1.XLSX-Table_S1-Unnamed_35
Genes (30): ACSF3, ADH1B, AKR1C1, AOX1, CRPPA, CYP1A1, CYP1A2, CYP3A4, DGKD, DGKQ, DPYS, G6PC3, GFPT1, GNMT, GOT2, HPGDS, KMT5A, LDHAL6A, MAN2A1, MDH2, NDUFB1, NME3, PGM2, PIK3C2A, POLR2F, PTGIS, PYCR3, TMEM86B, UGCG, UGT2B15

Column: Table1.XLSX-Table_S1-Unnamed_36
Genes (30): ABAT, ADH1A, ADH1C, ALOX5, CBS, CYP1A2, CYP1B1, CYP2A6, DGKI, DGKK, DHDH, FAHD1, FH, GBA1, LDHAL6B, MAN2A2, MPST, NAT8, NDUFB2, NME1-NME2, PGM2L1, PIK3C2B, PLD1, POLR2G, PPAT, PYCR2, SETDB1, UGP2, UGT1A7, UPB1

Column: Table1.XLSX-Table_S1-Unnamed_37
Genes (27): ADH1B, ADH7, AGXT2, AK9, CHPT1, CYP19A1, CYP1B1, CYP2A13, CYP2A6, CYP2B6, DGKA, GBA2, GPI, INPP4A, LDHA, LTA4H, MGAT2, MIF, NDUFB3, PCK1, PLD2, POLR2H, PYCR1, SETDB2, TST, UGDH, UGT2B4

Column: Table1.XLSX-Table_S1-Unnamed_38
Genes (26): ADH1C, ADH4, B4GALT6, CEPT1, CTH, CYP2C8, CYP4F2, CYP7A1, DGKE, ENTPD3, FUT8, GALK1, GSR, INMT, INPP4B, LDHAL6A, LDHB, MCCC1, NDUFB4, PCK2, PLD3, POLR2I, PRODH, SETMAR, UGT2A2, UPP2

Column: Table1.XLSX-Table_S1-Unnamed_39
Genes (26): ACAT2, ADH5, ADH7, B4GALT1, CYP2C9, CYP2D7, CYP4F3, DGKB, ENTPD8, GALT, GLB1, GUSB, IDH1, IL4I1, LDHAL6B, LDHC, MCCC2, NDUFB5, PIKFYVE, PLD1, PLD4, POLR2L, SDS, SUV39H1, UGT2A1, UPP1

Column: Table1.XLSX-Table_S1-Unnamed_40
Genes (26): ACAT1, ADH1A, ADH4, ADH6, ALDH4A1, AOC1, AUH, B4GALT2, CYP2C18, CYP2D6, DGKH, ENTPD1, GALE, HCCS, IDH2, LDHA, LTC4S, NDUFB6, PIP4K2C, PLD2, POLR2J, SDSL, SUV39H2, UCK1, UGT2A3, UGT8

Column: Table1.XLSX-Table_S1-Unnamed_41
Genes (26): ADH1B, ADH5, ALDH18A1, ALDH2, B4GALT3, CANT1, CAT, CP, CYP2S1, DGKG, GAL3ST1, GALC, GGT1, HMGCL, HSD11B1, KMT5C, LDHB, NDUFB7, PGD, PIP4K2A, PLD3, PMM2, POLR2J3, SRR, UCK2, UGT2B17
